Source: Rummagene, which extracts columns of genes from supplementary tables. Genes are given as human symbols even where the study used another organism, and not in the table's order.

Genes (626): FLT3LG GSX2 ODAD2 CFAP68 HMGCLL1 PROX1 PXDC1 FZD10 ADAM33 DUSP1 EXOSC8 PPP2CB PDE9A FAM50B CRAT CSNK1A1L KIF7 KIAA1549 AP1S3 EQTN PLXDC2 EIF2AK1 VWF ADGRL2 PRMT2IP APOF AMPH CTLA4 KRT17 DNAJA2 CCNL2 RNF220 TBC1D21 JAKMIP2 GAS7 ARL13B TNXB PRDM14 CRIPT LYZL2 SYPL1 DPY19L1 PYDC1 SEMA5B FAM178B DPYSL3 PDCD1 B4GALNT2 CFAP20DC COL12A1 NR2F2 CREB5 PUM1 CNTN2 MCM9 TBCD APOB NIPAL2 LRRC4C PLA2G7 BMP6 TMBIM6 GRIN2A LRRC49 CHST12 MROH2B TSPYL5 PRND KRCC1 TIMP3 ID4 MTURN SMOC2 USP18 DRC7 DGKG PHKB MAT2B CUL5 MAF UBE2J2 NCKIPSD HIBADH GSE1 OLFM1 ONECUT1 RAB3GAP1 ME3 LPGAT1 MICALL2 GTF2A1L SLC17A3 FSTL5 GABRG2 CLDN17 COL4A1 IRX4 CSGALNACT2 CCN1 EPAS1 PLEKHO2 TCEAL6 DNAH5 PLAU SYT1 APC MYLK2 HSP90AB1 DDI2 HLA-DPB1 STN1 ABCA8 BTNL2 CCR3 ANGPTL1 FGF18 CCDC112 KCNJ6 ABHD4 TANC2 PRPF18 DOK4 RGS6 GLP2R ERAP2 PJA1 DDAH1 PODN RUNX3 PCK1 INSM2 PDGFRL ARHGAP9 MTO1 SLC22A9 TMEM254 QKI CRYL1 BCAP29 MRPL36 CRIP1 SPOCK2 TK2 ANKRD28 SEL1L ST13 BANP DIPK1A CABCOCO1 ENDOD1 CAST TLE4 CBLB PITX2 HTR6 TMEM190 GCG SLCO5A1 DSCAML1 ERCC2 NPTN UNCX TRMO POFUT2 MPZL1 COL18A1 LAT CNTNAP4 CAB39L DDA1 DUSP6 DHRS3 NRXN3 EVX1 HMGA1 RAP1GAP2 SYNE1 EBF1 EML6 HGFAC FGF14 OR7C2 TAF7 CCDC97 BBC3 NSMCE3 SPARCL1 HEXIM1 ARSB HOXB4 MS4A15 LRCH1 LCE2A FNDC3B LMX1A RFLNA MGMT MIEF2 ALDH1A3 RHEB PLEKHG3 KRT38 LRRC73 HOXB7 SLC30A3 RCSD1 APOBEC3H OR1S2 TBC1D14 FBXO5 GRAMD2B ARL5B WNT8A NHERF2 SPO11 CCDC39 RGMA IRF2 AGO2 NAALAD2 KIAA0513 SLC25A45 RSPO2 OR4C13 ZNF536 ALKBH5 PHGR1 SETX BTBD16 DDAH2 DCD CLC GLOD4 MAP4K4 ZBTB16 PMFBP1 PRIMA1 GLT1D1 ASXL1 TEKT5 TBX5 MLC1 GALNT2 CD7 GCKR NKAIN4 LHX5 C11orf91 IFI6 LETM2 GBX2 GUCY2D ALG10 ACCSL CRPPA SALL1 ATOH8 TRIB1 RGMB NFRKB IRX2 SLCO3A1 PAAF1 ABTB2 PAX9 NTPCR TAF1B BRMS1L TRAF3IP2 YWHAZ OR56A3 TMCC3 AKAP8 TSLIG2 ZSCAN16 ENGASE TMT1B SLC25A48 RANBP3L TMTC3 CCDC169-SOHLH2 HSPA4L EN1 GALNT15 CREB3L1 RPS27L TBX15 CNGA3 NFIA NTF3 PRAG1 C4orf51 PTER CDC16 TRAFD1 FATE1 ZNF384 LDLRAP1 ZNF691 DLX2 C13orf42 OAT ZNF23 FXYD3 KLHL41 SYNM JAK1 C14orf180 TNFRSF1B TTC7B CHMP6 SLC8B1 DEFB109B SALL4 HGF THBS2 SLC2A7 PLS3 GIPC3 TBL2 B3GNT7 GRB2 VIM BOC TRPC6 IL20RB PRRX1 CLEC2B PRDX5 GRHL2 HMCN1 RASSF5 AHCTF1 GTF3C3 KLF5 F11 PDE10A TFEC ERRFI1 KDM4B TAF5L DUSP4 DLX4 CDH8 OAS1 TENT5A INSIG1 UBE3D SNX7 PKHD1 FAR1 DEFB125 CACNB2 RNASE13 RFPL4B ZNF736 OR51B4 SERPINF2 APOM PTPRU STMN4 ZNF502 PSMB11 RPA1 GCLM DYNC2LI1 SLC25A18 ZNF750 FAM180A BPNT1 KBTBD11 RAD51B ANKRD6 MEIS2 ENTPD2 HDDC2 CHAC1 SIAH3 STEAP1B SCMH1 CLN8 CCDC62 SSTR3 SFRP2 ITSN2 GIMAP7 BIN1 LRRC71 SPRY2 SPATA12 NEK9 HAS2 BMPER CDH6 ZNF350 PPP1R9A PPP2R5A C6 GSC CALHM2 TMEM244 KCNG2 ZNF343 CYP26B1 CNTFR PGBD5 INSC PRPH2 CCDC127 ITGA6 ADIG MKI67 HEG1 IRF2BPL AMN ZNF37A SDHA QRFP LANCL3 TTC33 NEU1 RIN3 XRCC3 KREMEN1 GPX5 VWA2 CHST14 ARL5C B4GALNT3 HOXC12 CIMIP7 NKX6-1 VGLL4 NECTIN3 SLC30A5 NMI KCNV2 IRF8 SMARCD3 NAA16 PDE4D GNG11 NUP210 SCN2B SNAPC1 RASGEF1C SNTG1 RBFOX3 DIAPH1 SOX2 PRKG2 TP63 DPYSL4 TBX3 NRROS HSPA1L PCDHA12 ADCY9 OPLAH CAPN2 ANKDD1A HMHB1 SPACA6 NT5E ABCC11 NOTUM MAL ERI3 FLI1 SOX1 PHLDA2 ST8SIA2 APEH ANGPT1 NNMT NKX6-3 DERL2 TBX4 PHYHIPL ADRA1B REEP3 LSAMP INSYN2B IFIT2 IGF1 ZDHHC1 PLSCR5 KIF25 ZNF423 SIK2 TBX18 ADGRB3 EIF3H LAMC1 F3 FLOT2 SCML4 ACTN4 KCTD2 PLEKHS1 SMIM30 SLC45A4 DEFB115 CCDC68 TUBB8 KRT4 ARID5B NDUFS4 SHISA6 FOXL1 MAP3K20 SLFN11 C1orf21 S100B DLL1 TAGLN2 MT1H GTF2F2 SLC30A1 TVP23C-CDRT4 ADCYAP1R1 CACNA1F TENM2 CSMD3 ESR1 SEMA3C KRT32 ARHGAP39 ST18 NXPE4 RRAS CHAMP1 ACOX3 CSNK2A3 CD2 CCNDBP1 APLF CDH4 GPER1 FNDC10 ISL2 SELENOI DAXX OPRK1 AJAP1 PRDM1 AUTS2 TRIM69 SLC25A33 SHROOM1 FEZF1 PSD2 BCAN HOXA2 ITPRIPL2 COL21A1 DAD1 DLC1 EEF2KMT PRDM7 PTPRA KCNQ4 PODXL NUS1 DENND3 GRIK4 NBL1 GSDMC APH1B KCNA5 NSUN4 PLCZ1 VPS54 CHST10 PRSS55 CDC45 CALCOCO1 EPHA3 CMTR2 HAX1 ICE1 ZCCHC14 ZIC5 SUN1 VCP SPOCK1 PDP1 PRRT1 GNA13 TPRG1 SLC44A3 KLHL8 PDZD2 TREX2 HIVEP3 ATF7 MTNR1B DOCK5 CARNS1 LRRC31 CRY2 SERPINE1 PCCB SLC35E3 BUB3 ARSI PRKCG HSD17B11 EMX2 SETDB1 PLEKHG4B C10orf120 DHX34 TCP1 PSEN2 ATP10D BCL10 MGST2 GPR21 PTPRG PPP1R18 MITF SLC35A3 SLC19A2 TMOD1 C1orf52
Column: 12967_2016_966_MOESM5_ESM.xlsx-TS5-Unnamed_7

Genes (482): F7 CARHSP1 PITX2 HAND2 LITAF KLHL34 TNFRSF10C HOXA3 DGKA SHMT2 FEZ2 IRX2 TACR2 INSC BMS1 BANP ZC3H3 PODNL1 C16orf95 LYVE1 NXN UQCC4 FLT4 COL23A1 SMYD3 PRR12 GLIPR1L1 OAZ3 HMBOX1 PKDCC ZFP69 DNM1L ASPSCR1 REC8 ACYP2 TFDP1 UCP3 DCP2 COL6A1 PCDHGC4 JMJD4 CCDC167 ZNF469 TAPBP FOXC1 PLXNC1 TEX29 GFRA1 TMEM100 TAF1B ARHGAP8 NUPR2 RNF34 ACAT1 ZNF549 CHSY1 PNLDC1 DYNLT4 SCX GPRC5C MACROH2A1 ACSF3 ADAMDEC1 LONP1 CAPG ANAPC5 TGFBR2 KCNJ8 CAPZA2 MCF2L NSG1 HAPSTR1 DTX1 HABP2 SH2D7 AFF3 ARHGAP23 VSIG2 NAT14 NEFL DICER1 NDUFB7 IL7R SAMD11 TPTE2 ZFHX4 MRC2 FZD1 GPT KCNG1 FOXF2 FHDC1 ACHE S1PR5 THAP12 GSC EXOC6 VAX2 UBE2E1 ZFHX3 ISG15 CYP21A2 SFRP1 CNP SLC12A7 EVX1 PRSS55 NFATC1 SERINC5 LGALS3BP COL18A1 SMOC1 PPP1R2B CRISPLD2 FADD ITGB1 PGM2L1 MFSD2B ST14 KLF11 WWP2 DNMT3A COMP TRPC3 GET4 ADISSP HIPK1 TNNT3 IL17D DCLK1 ABHD17C SLC9A3 BEND6 EFNA2 SPRING1 TSPYL6 FOXL1 YARS2 JARID2 BFSP2 THBS2 ADAM12 PRRT1 ZNF787 R3HDM2 TOM1 SEMA7A ZNF750 ANO8 STARD4 HOXB2 ZHX2 MAP3K20 MORN1 NQO1 SDK1 RBM44 EBF2 CLSTN1 DAXX RGMA SIX3 PDE9A GNA11 PIP5K1C TRIO SNX18 FOXP4 VAV2 EYA1 EGR3 ENDOV TTYH3 TNFAIP2 TPPP3 ISYNA1 OR4E2 B3GALT4 DYSF SH2B2 GATA6 DUSP8 ADSS1 IRF8 ESR1 SPRY1 NARS2 SMOC2 FAM20C MAG ISL1 MGAT4A SLC3A1 PTCH1 MRPS5 LRCOL1 C6orf132 D2HGDH ADAP1 NUDT18 RAB10 CA11 STON2 EHMT2 INS RASA3 SLC22A11 SSC5D HAS1 KCNJ12 GCFC2 MEIS1 MFAP4 OSR1 CAMTA1 GCNT4 FOXF1 RRM2 PRDM1 KBTBD11 C14orf180 HS6ST1 NRGN TRPM4 ACTB YBX3 LMX1B FREY1 DUOX2 PRKCD SIX1 HSPB9 PITX1 TNFAIP8L2-SCNM1 NBL1 CHST3 TMEM63A DRD1 TUBA8 APPBP2 KIF15 BRF2 MUC2 ZNF354B PSMB1 AP5M1 SHOX2 KAZALD1 IRX4 ARL4C CDKN3 PRKCSH ID2 LAG3 ZNF273 IFITM1 OXT CHMP6 PISD MACC1 TEAD3 PRR35 RND3 RASSF5 NRROS GDF6 PRRX1 RFTN1 COL28A1 HOXB1 PPP2R2B NR2F2 SERPINF2 ACTR3B KCP TUBGCP5 SIGIRR KCNQ1 COL7A1 XRCC3 HIC1 LTB4R ALK PIGV ITGB6 SCYL3 NUDT16L1 WNK4 RASL10A SHISAL2B SPATA46 PHYKPL WHRN USP35 PFKP SPRY2 TBCD ARL11 MPND ELFN2 SNTG2 SLC38A10 IL22RA1 MYCL RGS12 SFRP2 ZNF703 ANTXR2 MEST KNDC1 MGAT5B SPEN LRRN4CL GFPT2 RNF212 ELK3 ZFTA RAP1GAP TIGAR AOAH GALNT9 VWA1 TG SPG7 SAXO1 MAD1L1 PHLPP1 TRABD2B TBX2 HERPUD2 ADCY9 MGMT DLX6 HOXB5 IRX3 PLA2G4A ARL6IP4 MRPS10 SOX9 KDR AGO2 SNX29 TBC1D16 MYOM2 ZMYND11 PDCD1 SEMA3B PRDM8 FSHB PPP1R3B TCF7L1 PMEPA1 LEFTY2 SLC30A5 GARIN4 DENND3 HOXA5 SLC16A8 BCL6 ARHGEF16 NFIX GLIS2 MYCBP MEIS2 SLC30A10 MBP CMIP ROPN1L ABR SORCS2 TNXB ANO1 SPEG RUFY4 STK3 DUSP1 MTERF4 SGO1 SERPINB9 FGFRL1 ETS1 DDAH2 HGFAC TPPP GP1BA P4HB LY6G5C AXDND1 CACNA1H POU3F2 MST1R NR1D1 NCR1 GGT1 EWSR1 GTF3A FAM168B GADD45B RFX8 WDR20 CCDC80 ENOX1 SUPT3H OTUD4 NOCT NANS PDE1C NOTUM TNS4 HTRA1 EBF3 IQCH HNRNPLL SIX2 CEP131 ROCK1 FAT1 RUNX3 SRC CAMK2A PRKAG3 RNF19A SALL3 PROC SORT1 NOAZFP PPFIBP1 CBX4 KDM4B EPHX3 DUSP14 BOD1 EIF3J POU2F1 CDC7 SNX24 SLC25A18 ASS1 DNAJB6 WFIKKN1 ZNF385D AQP12A ARC TBX18 ZNF322 LTBP2 CDH17 GALNT16 GRPEL2 ELFN1 MTMR7 HMX3 SYNGAP1 NSUN7 LTBP3 IRS2 NRP2 FYB2 ARHGEF12 TBX15 TMEM18 NYAP1 COXFA4L2 FBXL20 LYL1 RTN3 CTXN1 GATD3 MBNL2 HOXC8 SH2D6 VGLL4 ARL4D OTULINL INPP5A SLC45A1 EMX2 CTBP1 EVA1A SOWAHB COL26A1 CDC50B
Column: 12967_2016_966_MOESM4_ESM.xlsx-TS4-Unnamed_7

Paper: PMC4938941
